Paper: PMC3639941 (part 2 of 2)
Source: Rummagene, which extracts columns of genes from supplementary tables. Genes are given as human symbols even where the study used another organism, and not in the table's order.

Column: 1471-2164-14-265-S7.xlsx-Table_S6-miR_Target
Caption: inhibiting translation or inducing deadenylation of mRNAs followed by their degradation (for review see [46,4**7**)  Additional file 7: Table S6Target genes of microRNAs differentially expressed during myogenic differentiation, supported by transcriptome analysis of mRNA expression  Click here for file
Genes (1450): AARS2, ABCD1, ABCE1, ABCF2, ABCG5, ABHD10, ABHD2, ABRAXAS1, ABT1, ACAA1, ACAA2, ACAD9, ACAP2, ACCS, ACER3, ACP2, ACSL4, ACTL6A, ACTR3, ACTR3B, ADA2, ADAMTSL1, ADAMTSL3, ADAT2, ADCY7, ADPRH, ADRB2, AFF1, AFF2, AFF4, AGFG1, AGFG2, AGPAT5, AIDA, AIF1L, AJUBA, AK5, AKAP1, AKAP13, AKAP7, ALG1, ALG13, ALG2, AMFR, AMOTL2, AMPD2, AMPH, ANKFY1, ANKH, ANKRD12, ANKRD13A, ANKRD27, ANKRD34A, ANKRD35, ANKRD36B, ANKS6, ANO10, ANPEP, ANXA5, AOX1, AP1AR, AP1B1, AP1G1, AP2B1, API5, APMAP, APPBP2, APPL1, AQP2, AQR, ARF3, ARFGAP1, ARFGEF1, ARFIP2, ARHGAP19, ARHGAP25, ARHGAP26, ARHGAP27, ARHGAP28, ARHGAP31, ARHGEF10, ARHGEF12, ARHGEF15, ARHGEF2, ARHGEF28, ARHGEF3, ARHGEF39, ARID4A, ARID4B, ARL13B, ARL15, ARL3, ARMC8, ARMCX5, ARPC3, ARPC4, ARRDC2, ASAP1, ASAP2, ASB6, ASB8, ASIC2, ASPNAT, ASXL2, ATCAY, ATF7IP2, ATG10, ATG14, ATOH8, ATP10D, ATP11B, ATP11C, ATP2B1, ATP2B3, ATP2B4, ATP8A2, ATP9A, ATP9B, ATXN10, ATXN7L3, AVPR2, AXL, B3GNT5, B4GALT3, B4GALT4, BACH2, BAG4, BAG5, BAZ1B, BBC3, BBS12, BCAT1, BCL10, BCL2, BCL2L11, BCLAF3, BDP1, BECN1, BHLHE22, BICD2, BLOC1S6, BNC1, BOD1L1, BOK, BRD1, BRMS1, BSCL2, BSPRY, BUB1B, BZW1, C11orf58, C18orf54, C19orf44, C1RL, C2CD2, C2CD5, C3orf62, C5, C5orf24, C6orf120, CABLES2, CACHD1, CALCOCO2, CALM3, CALML4, CALR, CAND1, CANX, CAPS2, CAPZA1, CASC3, CASD1, CASP8, CASQ2, CAV1, CAV2, CBL, CBR4, CBX1, CBX7, CCAR2, CCDC25, CCDC28A, CCNC, CCND1, CCNF, CCNQ, CCP110, CCR5, CD109, CD164, CD200, CD300A, CD302, CD47, CD72, CD81, CDADC1, CDC14A, CDC25A, CDC27, CDC42SE2, CDC50A, CDC6, CDCA4, CDCA5, CDCP1, CDK13, CDK14, CDK6, CDKN2AIP, CDKN2B, CEBPG, CEMIP, CENPA, CENPH, CENPU, CEP104, CEP128, CEP20, CEP350, CEP43, CEP76, CERS2, CERS6, CFAP107, CFAP263, CHERP, CHIT1, CHKA, CHMP4A, CHST10, CHST15, CHSY1, CHTF8, CHURC1, CIAPIN1, CIART, CIC, CILK1, CIT, CKS1B, CLDN11, CLDN6, CLEC16A, CLEC2D, CLIC6, CLIP1, CLMP, CLOCK, CLP1, CLSPN, CLTA, CMTM6, CNOT1, CNOT6, CNOT6L, CNOT8, CNP, CNRIP1, CNTN2, COA3, COG6, COG8, COL3A1, COPA, COPB2, COPS4, CORO1C, CPA4, CPEB2, CPEB3, CPM, CPNE3, CRACR2A, CREBL2, CRLF3, CROT, CRTC2, CRYZ, CRYZL1, CSE1L, CSF1R, CTCF, CTNNB1, CTSC, CTSZ, CTTNBP2NL, CUL4B, CWC25, CXCL5, CYB561A3, CYBC1, CYCS, CYTH3, CYYR1, DAB2IP, DAG1, DAZAP2, DBF4, DBF4B, DCAF12, DCBLD2, DCTD, DCTN4, DDAH1, DDB2, DDHD2, DDIT4, DDX21, DDX46, DDX5, DDX55, DDX56, DDX6, DENND1A, DENND2D, DENND4C, DENND6A, DEPDC1, DEPDC1B, DERA, DGKI, DHDDS, DHFR, DHFR2, DHTKD1, DHX33, DLC1, DLD, DLST, DLX2, DLX3, DNA2, DNAJA4, DNAJB12, DNAJC18, DNAJC24, DNAL1, DNALI1, DNASE1, DND1, DNM1L, DNM3, DNMBP, DNMT1, DNPEP, DOCK1, DOCK5, DOCK7, DOCK9, DOK1, DOK7, DPAGT1, DPF2, DPYSL3, DRC4, DTL, DTX3, DTX3L, DTYMK, DYNC1LI2, DYRK2, DZIP1L, E2F5, E2F7, EBF3, EBI3, ECHDC2, EDARADD, EDC3, EDEM1, EDRF1, EFNB3, EFTUD2, EGFR, EHBP1, EHD1, EI24, EIF1AY, EIF2S1, EIF4B, EIF4H, EIF5, ELAVL1, ELL2, ELMOD1, ELOVL6, EMID1, EMILIN2, EML4, ENTPD2, EP300, EP400, EPB41L5, EPC2, EPG5, EPHA2, EPHB4, EPM2A, ERBB3, ERCC6L2, ERG28, ERGIC1, ERLIN2, ERO1A, ERP44, ETAA1, ETF1, ETS1, EVA1C, EVC, EXD2, EXT2, EZR, F2R, FAF2, FAM107B, FAM156A, FAM199X, FAM20B, FAM32A, FAM53B, FAM78A, FANCA, FANCC, FASTKD3, FBF1, FBLN1, FBLN2, FBXL2, FBXO27, FBXO33, FBXO36, FBXO5, FBXW8, FCHSD2, FERMT1, FGD3, FGF1, FGF5, FILIP1, FKBP5, FKTN, FLCN, FLNB, FMNL3, FMOD, FN3KRP, FNTB, FOSL1, FOSL2, FOXN2, FRMD4B, FSD1, FSTL1, FUBP3, FUCA2, FUNDC2, FUT4, FZD1, FZD4, FZR1, G2E3, GABRG2, GADD45B, GALNT1, GALNT15, GAN, GANAB, GAS2L1, GATAD2A, GBE1, GCA, GCC1, GCN1, GEM, GFER, GFRA3, GGA3, GGCX, GIT2, GJA1, GLCCI1, GLIS2, GLS, GM2A, GMEB2, GMFB, GNA12, GNAI1, GNAI2, GNPNAT1, GNPTAB, GNRH1, GNS, GOLGA8A, GOLM2, GOSR1, GPD1L, GPER1, GPR137C, GPR161, GPR176, GPRASP1, GPRC5B, GPRIN1, GPT2, GRAMD1B, GRAMD1C, GREM2, GRPEL1, GSE1, GTF2F2, GTF3C3, GTPBP1, GXYLT1, GZF1, H1-0, H2AZ1, H3-3B, HACD3, HADHA, HARS1, HAS2, HCFC1, HDGF, HDHD2, HEG1, HEMK1, HERC6, HEY1, HHIPL1, HIBADH, HIF1A, HIF1AN, HIP1, HLA-DOA, HLTF, HMBOX1, HMGCR, HMGN4, HMGXB4, HNRNPA3, HNRNPH3, HNRNPL, HNRNPM, HNRNPU, HNRNPUL1, HOXA9, HOXB4, HOXB7, HP1BP3, HPS1, HPS3, HPS4, HPS5, HRH1, HS3ST3B1, HSD17B11, HSDL1, HSP90AA1, HSPA4, HSPD1, HSPE1, HYOU1, IBTK, IFNAR1, IFT46, IFT57, IFT80, IGDCC4, IGF2BP3, IGFBP4, IGFBP5, IGFBP6, IL10RA, IL21R, IL4R, ILDR1, ILF3, IMPACT, ING5, INO80, INTS14, INTS6, INTU, IPO5, IQCC, IRAK4, IRS1, ISG20, ISLR, ITGB5, ITPKC, JAM3, JARID2, KAT2B, KAT6A, KAT7, KATNAL2, KBTBD11, KCNA7, KCNE4, KCNIP3, KCNJ14, KCNJ15, KCNK6, KCNS1, KCTD10, KCTD5, KCTD7, KCTD9, KDM3B, KHNYN, KHSRP, KIAA0513, KIAA1958, KIF16B, KIF5C, KLF8, KLHL13, KLHL15, KLHL2, KLHL24, KLHL3, KLHL42, KMT2A, KRAS, KRT85, KSR1, L2HGDH, LAMA1, LAPTM5, LASP1, LCOR, LDAH, LGALSL, LGR6, LHFPL2, LIMD1, LIMD2, LIN7C, LMAN1, LMBR1, LMCD1, LMF1, LMF2, LMO3, LMX1A, LNX1, LOXL4, LPCAT1, LPIN1, LPIN2, LRIG3, LRPAP1, LRRC14, LRRC17, LRRC59, LRRCC1, LRRK1, LSG1, LSM10, LSM12, LTBP1, LTBR, LTN1, LUC7L2, LY6K, LY86, LYRM4, LYRM7, MAFF, MAG, MAK16, MAN2A1, MAN2B2, MAOA, MAP1A, MAP3K14, MAP4K2, MAP4K5, MAPK1, MAPKAPK2, MAPKAPK3, MAPKBP1, MARCHF5, MARVELD1, MAT2A, MAVS, MBD2, MBD6, MBIP, MBOAT1, MBOAT2, MBOAT7, MBTPS1, MCFD2, MCMBP, MDC1, MDFIC, MECP2, MED14, MED21, MED23, MED28, MED29, MEF2C, MEPCE, MET, METTL16, MGA, MGAT1, MICAL2, MICB, MICU3, MID1, MIDEAS, MIDN, MIEF1, MIEF2, MIGA2, MILR1, MIX23, MKS1, MLEC, MLH1, MMD, MNMIP1, MOB1A, MOB3A, MOB4, MOGS, MORC3, MORN4, MOXD1, MPDU1, MPLKIP, MPP4, MPRIP, MPZL1, MRAP2, MRFAP1L1, MRPL43, MRPL45, MRPL51, MRPS10, MRPS27, MSANTD2, MSH2, MSL2, MSRB3, MSX2, MTA3, MTERF4, MTHFSD, MTMR4, MTPN, MTURN, MVB12B, MX1, MXD4, MXRA8, MYBL2, MYD88, MYH10, MYO1F, MYOM2, MYOZ3, MYRF, MYSM1, NAA16, NAA50, NACC1, NADK, NADK2, NAGPA, NAMPT, NAPEPLD, NAT9, NAV1, NBN, NCAM1, NCAPD2, NCEH1, NCLN, NCOA6, NDE1, NDFIP2, NDRG3, NDUFA6, NDUFS3, NECAP1, NEDD4, NEDD9, NEK11, NEK3, NEK9, NET1, NETO2, NEU1, NF2, NFATC4, NFKBIZ, NFYA, NGFR, NHEJ1, NID1, NIPA1, NKAPD1, NKTR, NMD3, NMNAT2, NOLC1, NOTCH2, NPEPPS, NPR3, NPTX1, NPTX2, NRBP2, NREP, NRIP3, NRP1, NRP2, NSD3, NT5DC1, NT5DC3, NT5E, NUCLEOLIN, NUDCD1, NUDT12, NUDT16, NUDT18, NUDT21, NUP43, NUP58, NXPE3, NXT2, OAS3, OBI1, OBSL1, OGA, OGT, OPRD1, ORC6, OSBPL2, OSBPL5, OSBPL8, OSGIN2, OSTC, OSTF1, OTUD4, OTUD6B, P2RX4, PACRGL, PAGR1, PAK2, PALS1, PAMR1, PAN3, PANK3, PAPOLG, PAPPA, PAQR4, PARP3, PARPBP, PBX1, PCDH7, PCGF3, PCNP, PCTP, PDCD4, PDE10A, PDE2A, PDGFD, PDK1, PDLIM4, PDS5A, PDXK, PEAR1, PELI1, PER2, PGAP1, PGM2L1, PHAX, PHF11, PHF19, PHF6, PHKG1, PHLPP1, PHLPP2, PI4K2B, PIK3C2A, PIK3R3, PIKFYVE, PIP4K2B, PIP4P2, PIP5K1C, PLAGL1, PLCB1, PLCL1, PLEKHA6, PLEKHO2, PLIN3, PLK2, PLPP3, PLS3, PLXNA1, PLXNB1, PLXND1, PMM2, PNRC2, POFUT2, POGLUT1, POLDIP3, POLR1G, POLR2C, POLR2L, POM121, POP7, PPARGC1A, PPFIA3, PPFIA4, PPIA, PPIP5K2, PPL, PPM1A, PPM1E, PPM1F, PPM1M, PPP1R13B, PPP2R1B, PPP2R5D, PRDM16, PRELID1, PRICKLE2, PRIMA1, PRKAA1, PRKAB1, PRKAB2, PRKACA, PRKCD, PRKCI, PRKDC, PRKRIP1, PRKX, PRMT3, PROCR, PROSER1, PROSER2, PRP4K, PRPF38A, PRPF39, PRRC1, PRRC2C, PSEN1, PSMB5, PSMD5, PSORS1C2, PTCRA, PTGR3, PTGS1, PTPMT1, PTPN11, PTPN18, PTPN23, PTPN9, PTPRA, PTTG1IP, PUS7, PUS7L, PWWP3B, PXDN, PXMP4, PYGB, QKI, QPCT, QRICH1, QTMAN, QTRT2, RAB18, RAB1B, RAB22A, RAB23, RAB24, RAB31, RAB36, RAB43, RAB5C, RAB6B, RAB8A, RAB9B, RABGAP1L, RABGEF1, RABL3, RAD18, RAD23B, RAD51, RAD54B, RAD9B, RALA, RALGPS1, RAP1B, RAP2B, RAPGEF6, RAPH1, RASA1, RASAL1, RB1CC1, RBAK, RBBP9, RBL2, RBM15B, RBM19, RBM28, RBMXL1, RCN3, RCOR2, RCSD1, REEP4, RETREG2, RFC2, RFX5, RGS20, RGS5, RHOBTB3, RHPN2, RIF1, RNF114, RNF138, RNF149, RNF170, RNF185, RNF207, RNF24, RNF26, RNF40, RNF41, RNPEP, RNPEPL1, ROBO4, ROCK2, RP2, RPA1, RPL13, RPL22, RPL23A, RPL28, RPN1, RPP14, RRAS, RRM2, RRM2B, RRP1, RRP36, RSU1, RTF1, RTL10, RUNDC1, RUVBL2, RYBP, SALL2, SAMD4A, SAP30BP, SART1, SCAF4, SCLT1, SCRN3, SDC1, SDC3, SEC16A, SEC22A, SEC22C, SEC24C, SEC62, SEL1L, SELENON, SEMA3E, SEMA4F, SENP1, SENP8, SERP1, SERPINA5, SERPINB8, SERTAD2, SETD1B, SETD7, SFRP5, SFXN5, SGCG, SGPP1, SH2B3, SH2D5, SH3GL1, SH3PXD2B, SH3RF1, SH3TC1, SHANK2, SHCBP1, SHKBP1, SHTN1, SIAH1, SIM2, SIRPG, SLBP, SLC11A2, SLC12A7, SLC16A2, SLC16A9, SLC18B1, SLC19A1, SLC1A3, SLC1A4, SLC22A4, SLC22A5, SLC23A2, SLC25A12, SLC25A22, SLC25A4, SLC25A44, SLC25A45, SLC26A2, SLC27A1, SLC35E1, SLC35F2, SLC37A2, SLC39A10, SLC39A11, SLC44A2, SLC4A1, SLC7A8, SLC9A8, SLC9D1, SLFN11, SLX4, SMARCA5, SMC1A, SMC4, SMIM14, SMOC1, SMYD4, SNAI2, SNAP23, SNF8, SNIP1, SNN, SNRK, SNRNP48, SNRPC, SNRPD1, SNTB2, SNX19, SNX6, SNX9, SOCS4, SOCS5, SON, SOX11, SOX7, SOX9, SPATA33, SPDYE1, SPECC1L, SPICE1, SPINK7, SPRED1, SPRED2, SPRING1, SPRY3, SPRY4, SPTLC1, SPTLC2, SPTY2D1, SQOR, SRBD1, SRF, SRPK1, SRSF6, SRSF7, SRSF9, SS18, SSC4D, SSH3, SSR1, SSR2, SSR3, ST6GAL1, STAT3, STAT5A, STAT5B, STC2, STEAP1, STIL, STK35, STK39, STOM, STX17, STX1A, STXBP4, SUGP1, SUMF1, SUMO3, SUN2, SUSD5, SUZ12, SYDE1, SYNE4, SYNJ2BP, SYNPO, SYNRG, SYPL1, SYTL3, SYTL4, TACC1, TADA2A, TAF12, TANC1, TAP1, TARDBP, TATDN2, TBC1D2B, TBC1D31, TBC1D4, TBC1D5, TBC1D8B, TBL1X, TBL1XR1, TBL2, TCF20, TDP2, TEAD1, TEAD3, TEC, TEF, TENM2, TENT4A, TENT5B, TEX261, TFCP2L1, TFE3, TFRC, TGFB1I1, THAP12, THAP9, THBS1, THG1L, THY1, TICRR, TIGD5, TLCD3A, TLN2, TLR4, TLX2, TMBIM6, TMCC3, TMEFF1, TMEM102, TMEM106B, TMEM107, TMEM123, TMEM138, TMEM168, TMEM169, TMEM178A, TMEM18, TMEM243, TMEM25, TMEM263, TMEM44, TMEM65, TMEM68, TMEM98, TMOD1, TMTC3, TMUB1, TMX1, TMX3, TNFRSF10D, TNFSF12, TNIP1, TNNI1, TOB2, TOLLIP, TOMM22, TOP2A, TOX, TP63, TPM4, TPRA1, TPRX1, TPST1, TPX2, TRAF7, TRANK1, TRAPPC12, TRAPPC8, TRIB1, TRIM10, TRIM14, TRIM26, TRIM36, TRIM4, TRIM44, TRIM65, TRIM72, TRIM8, TRIO, TRMT2B, TRMT6, TRPC1, TRRAP, TSLIG2, TSPAN14, TTC19, TTL, TTLL3, TUBA4A, TUBB, TULP3, TUSC2, TVP23B, TWIST1, TWSG1, TYMS, TYW2, U2SURP, UBE2D1, UBE2D2, UBE2K, UBE2L3, UBE2L6, UBE2Z, UBE3C, UBE4A, UBN1, UBOX5, UBQLN1, UBXN4, UBXN8, UCN2, UGGT1, UGT2B17, UGT2B7, UHMK1, UMPS, UNC45A, UNC5A, UQCR11, URB2, USP30, USP33, USP4, USP6NL, UTP15, VAMP7, VASH1, VAT1, VAV2, VCF1, VCL, VEGFC, VGLL4, VOPP1, VPS13B, VPS13D, VPS26A, VPS41, VPS4B, VRK3, VXN, WAPL, WARS2, WASHC3, WDFY1, WDHD1, WDR41, WIZ, WWC2, XIRP1, XPNPEP3, XPO5, XPOT, XRN1, XYLT2, YIPF4, YME1L1, YTHDC2, YWHAB, YWHAG, YWHAZ, ZBTB11, ZBTB21, ZBTB24, ZBTB38, ZBTB4, ZBTB47, ZC3H10, ZC3H12C, ZC3H4, ZC3H7B, ZC3HAV1, ZCCHC3, ZDHHC24, ZFAND5, ZFAND6, ZFP1, ZFP28, ZIC1, ZMYM4, ZNF107, ZNF141, ZNF154, ZNF160, ZNF180, ZNF185, ZNF212, ZNF236, ZNF26, ZNF280C, ZNF302, ZNF304, ZNF33B, ZNF350, ZNF365, ZNF395, ZNF440, ZNF443, ZNF444, ZNF462, ZNF526, ZNF550, ZNF587, ZNF596, ZNF621, ZNF652, ZNF660, ZNF665, ZNF689, ZNF746, ZNF747, ZNF773, ZNF776, ZNF780B, ZNF830, ZNRF3, ZRANB1, ZSCAN12, ZSCAN22, ZSCAN25
